Source: Rummagene, which extracts columns of genes from supplementary tables. Genes are given as human symbols even where the study used another organism, and not in the table's order.

Genes (2244): AAK1, AARS1, AASDHPPT, ABAT, ABCC8, ABCD3, ABCE1, ABCF2, ABCG1, ABHD10, ABI1, ABLIM2, ACAA2, ACADM, ACAP2, ACAT1, ACBD3, ACLY, ACP1, ACP3, ACSL1, ACTB, ACTC1, ACTL6B, ACTR10, ACTR1A, ACTR2, ACTR3, ACTR3B, ACTR6, ACVR1, ACVR1B, ACVR1C, ACYP1, ADAM10, ADAMTS17, ADAMTS5, ADCY1, ADCYAP1, ADH5, ADIPOR2, ADK, ADNP, ADNP2, ADO, ADRA2A, ADSL, ADSS2, AFG2B, AGA, AGFG1, AGK, AGRN, AGTPBP1, AHCY, AIFM1, AIMP1, AK2, AK6, AKAP11, AKAP13, AKAP9, AKR1B1, AKTIP, ALAS1, ALDH18A1, ALDH1A1, ALDH9A1, ALDOB, ALDOC, ALG5, ALG9, AMD1, AMPH, AMZ2, ANAPC13, ANAPC5, ANKLE2, ANKMY2, ANKRD12, ANKRD34C, ANKRD46, ANKRD49, ANP32A, ANP32E, ANPEP, ANXA6, ANXA7, AOPEP, AP2M1, AP3B1, AP3B2, AP5M1, APBB2, APC, APCDD1L, APEX1, API5, APIP, APLP2, APMAP, APOL1, APOO, APOOL, APP, APPBP2, AQR, ARCN1, ARF3, ARF4, ARF5, ARFGAP3, ARFGEF1, ARFGEF2, ARFIP1, ARG2, ARGLU1, ARHGAP32, ARHGEF28, ARHGEF9, ARID1A, ARID5B, ARIH2, ARL1, ARL3, ARL8B, ARMC8, ARMCX1, ARMCX2, ARMCX5, ARPC1A, ARPC2, ARPC3, ARPC5, ARPP19, ASAH1, ASB9, ASCC1, ASCC3, ASCL2, ASF1A, ASNS, ASNSD1, ASPH, ASS1, ASXL2, ATF1, ATG12, ATG3, ATG5, ATMIN, ATP2A2, ATP2A3, ATP5F1A, ATP5F1B, ATP5F1C, ATP5MC2, ATP5MC3, ATP5MG, ATP5PB, ATP5PO, ATP6AP1, ATP6AP2, ATP6V0B, ATP6V0D1, ATP6V0E1, ATP6V1A, ATP6V1B2, ATP6V1E1, ATP6V1G1, ATP6V1H, ATP8B1, ATR, ATRAID, ATRN, ATRNL1, ATRX, ATXN10, AUH, AZIN1, B3GALT2, BBIP1, BBS4, BCAS2, BCAS4, BCL2L13, BCL2L2, BCLAF1, BET1, BEX1, BEX4, BEX5, BLCAP, BLMH, BLTP3B, BMP2, BMP5, BMPR1A, BPIFC, BPNT2, BRD3OS, BRD4, BRD7, BST2, BTAF1, BTBD1, BTBD3, BTF3, BTG3, BTN2A1, BUB3, C11orf58, C14orf132, C1GALT1C1, C1QBP, C1QL1, C22orf42, C2CD5, C3orf70, C5orf22, C6orf120, C8orf33, CA12, CAAP1, CABP7, CACNA1C, CACNA1D, CACNA2D1, CACNA2D2, CACYBP, CADM1, CADPS, CALCA, CALCOCO2, CALU, CAMK2B, CAMKK1, CAMSAP2, CAND1, CANX, CAPN13, CAPN7, CAPRIN1, CAPZA1, CAPZA2, CARMIL1, CASD1, CASP4, CASR, CAT, CBFB, CBX1, CCDC47, CCDC91, CCNB1IP1, CCND2, CCNG1, CCNI, CCSER2, CCT4, CCT6B, CCT7, CD14, CD164, CD200, CD2AP, CD2BP2, CD44, CD46, CD74, CD82, CD9, CD99, CDC123, CDC14B, CDC16, CDC23, CDC37L1, CDC40, CDC42EP3, CDC50A, CDC50B, CDC5L, CDC73, CDH17, CDH18, CDK10, CDK2AP2, CDK4, CDK5R2, CDK7, CDK8, CDKN1B, CDO1, CDS2, CELF3, CELSR3, CEP126, CEP15, CEP350, CEP63, CERK, CETN2, CETN3, CFAP20, CFAP95, CFC1, CFC1B, CGRRF1, CH25H, CHCHD3, CHD1, CHD5, CHGA, CHGB, CHL1, CHMP1B, CHMP2B, CHMP5, CHN1, CHODL, CHP1, CHPT1, CHST9, CHTOP, CHUK, CIAO2B, CIAPIN1, CIRBP, CKLF, CKS1B, CLCN3, CLCN4, CLGN, CLIC4, CLINT1, CLIP3, CLK1, CLNS1A, CLP1, CLPX, CLTA, CLTC, CLTRN, CMAS, CMTM6, CNBP, CNIH1, CNOT2, CNOT7, CNOT8, CNPY2, CNRIP1, CNTN1, COA1, COG2, COG5, COIL, COMMD3, COMMD8, COPA, COPB1, COPB2, COPE, COPS2, COPS3, COPS4, COPS5, COPS6, COPS7A, COPS8, COPZ1, COQ10B, COX11, COX5A, COX5B, COX6C, COX7A2, COX7A2L, CPD, CPE, CPEB1, CPLX2, CPNE3, CPNE4, CRACD, CREB1, CREB3L2, CREBL2, CREG1, CRH, CRK, CRKL, CRLF3, CRMP1, CRNKL1, CRY1, CRYBA2, CRYZ, CSDE1, CSE1L, CSGALNACT2, CSNK1A1, CSNK2B, CST3, CSTF1, CSTF3, CTBP2, CTBS, CTNNA2, CTPS1, CTR9, CTSB, CTSC, CTSO, CTSV, CUL1, CUL3, CUL4A, CUL4B, CUL5, CUTC, CX3CL1, CYB5B, CYB5R1, CYB5R4, CYC1, CYCS, CYLD, CYP2U1, CYP3A5, CYRIB, CYS1, CYYR1, DACH2, DAD1, DAP, DAP3, DAPL1, DAZAP2, DBF4, DBT, DCAF7, DCPH1, DCTD, DCTN3, DCTN6, DCUN1D4, DCX, DDC, DDHD2, DDOST, DDX1, DDX18, DDX21, DDX25, DDX3X, DDX41, DDX46, DEF8, DEK, DENND1B, DENND5A, DERA, DERL1, DERL2, DESI2, DGUOK, DHCR7, DHRS2, DHRS7, DHRS7B, DHX15, DHX29, DHX30, DHX40, DIAPH2, DICER1, DIMT1, DIPK1B, DIRAS3, DISP3, DKK3, DLAT, DLD, DLG1, DLG2, DLG5, DLK1, DMAC2L, DMXL1, DNAH5, DNAJA2, DNAJB14, DNAJB9, DNAJC10, DNAJC12, DNAJC18, DNAJC6, DNAJC9, DNER, DNM1, DNM1L, DNMT1, DNPEP, DOCK10, DOCK3, DOCK9, DPF2, DPM1, DPP6, DPP8, DPYSL3, DR1, DRG1, DTX1, DUSP11, DUSP12, DUSP14, DUSP26, DYNC1I1, DYNC1LI1, DYNLT3, DYRK2, DYSF, DZIP3, EAPP, EBAG9, ECHDC3, ECI2, ECPAS, EDEM1, EDIL3, EDN3, EED, EEF1A1, EEF1E1, EEF2, EFCAB14, EFHC1, EFHD2, EFR3A, EFR3B, EHBP1, EID1, EIF1, EIF1AX, EIF1B, EIF2AK1, EIF2AK2, EIF2AK3, EIF2B1, EIF2B2, EIF2S1, EIF2S2, EIF3A, EIF3D, EIF3E, EIF3I, EIF3J, EIF3M, EIF4A3, EIF4B, EIF4E, EIF4E2, EIF4G2, EIF4H, EIF5, EIF5A, ELAVL1, ELAVL4, ELF1, ELFN1, ELMO1, ELMO2, ELOVL4, ELOVL5, ELP1, ELP4, EMC2, EMC7, ENDOD1, ENOPH1, ENPP2, ENPP4, ENSA, ENTPD3, EOLA1, EOLA2, EPB41L3, EPB41L4B, EPHX2, EPRS1, EPS15, ERBIN, ERFE, ERG28, ERGIC2, ERH, ERICH5, ERLIN1, ERO1A, ERO1B, ERP44, ESD, ESR1, ETF1, ETFA, ETNK1, ETV1, EVI5, EXOC1, FABP5, FAIM, FAIM2, FAM107A, FAM131C, FAM13B, FAM167A, FAM20B, FAM222A, FAM3C, FAM8A1, FANCF, FAP, FASTKD2, FASTKD3, FAT1, FBL, FBXL16, FBXL5, FBXO11, FBXO21, FBXO28, FBXO3, FBXO7, FBXO9, FBXW11, FBXW12, FBXW2, FCGBP, FDX1, FEM1C, FERMT2, FFAR1, FFAR4, FGF9, FGFR1, FGG, FHL1, FIS1, FMN2, FMR1, FNBP1L, FNBP4, FNDC3A, FNTA, FOXO1, FRY, FTCD, FTL, FTSJ1, FUBP1, FUBP3, FUCA1, FUT6, FXR1, FXYD2, FZD5, FZD6, G3BP1, G3BP2, G6PC2, GABARAPL2, GABRB3, GAD1, GAD2, GALC, GALNT1, GALNT12, GALNT14, GAP43, GAPDH, GC, GCA, GCC2, GCG, GCH1, GDAP1L1, GDI2, GET1, GET3, GFPT1, GGCT, GGNBP2, GHITM, GHRL, GIN1, GIPR, GLG1, GLO1, GLOD4, GLP1R, GLRX3, GLRX5, GLS, GLT8D1, GLUD1, GMFB, GMPR2, GNAI1, GNAI3, GNAO1, GNAS, GNB1, GNE, GNG2, GNG4, GNG7, GNS, GOLGA4, GOLGA5, GOLGA7, GOLPH3, GORASP2, GOT1, GOT2, GPATCH2, GPATCH8, GPD1, GPI, GPM6A, GPN3, GPR158, GPRASP1, GPS2, GPX3, GREM1, GRIA2, GRK6, GRM1, GRSF1, GSAP, GSPT1, GSTA4, GSTM3, GTF2B, GTF2E1, GTF2E2, GTF2H1, GTF2H3, GTF3C2, GTF3C3, GTPBP4, GUCY1B1, GYG1, H2AZ1, H2AZ2, HACD2, HACL2, HADH, HADHA, HADHB, HAPLN4, HAT1, HAUS2, HAX1, HBP1, HBS1L, HDDC2, HDGFL3, HERPUD1, HHATL, HIGD1A, HIKESHI, HINT1, HIPK1, HIRA, HIVEP2, HLF, HLTF, HMG20A, HMGB2, HMGCLL1, HMGCR, HMGN1, HMGN2, HMGN4, HNRNPA0, HNRNPA3, HNRNPC, HNRNPD, HNRNPDL, HNRNPF, HNRNPH3, HNRNPK, HOMER3, HOPX, HPGD, HPRT1, HRK, HS2ST1, HS6ST2, HS6ST3, HSD17B11, HSD17B12, HSD17B4, HSP90AA1, HSP90AB1, HSPA13, HSPA14, HSPA2, HSPA4, HSPA9, HSPB6, HSPD1, HSPE1, HUWE1, IAPP, IARS1, IARS2, IBTK, ICE1, ICMT, ID1, ID3, ID4, IDE, IDH3A, IDH3B, IDH3G, IDS, IER3, IFITM1, IFNGR1, IFRD1, IFT52, IGF2BP2, IGFBP3, IL13RA1, IL13RA2, IL17RB, IL1R2, IL6ST, ILDR2, ILF2, IMMT, IMP3, IMP4, IMPA1, INA, INPP1, INPP5F, INS, INSIG1, INSIG2, INSM1, INSYN1, INTS12, INTS8, IPO5, IPO7, IRF7, IRF8, ISCA1, ISG20L2, ISOC1, ITFG1, ITGAE, ITGB1BP1, ITM2B, JAKMIP1, JAKMIP2, JMJD1C, JOSD1, JTB, KANSL2, KARS1, KAT6B, KATNB1, KCNA5, KCNB2, KCNC1, KCNG3, KCNH2, KCNJ6, KCNK1, KCNK17, KCNMA1, KCNMB2, KCNQ1, KCTD9, KDELR2, KDM4B, KHDC4, KIAA0319, KIDINS220, KIF1B, KIF2A, KIF5A, KIF5C, KIFAP3, KIFBP, KIRREL3, KISS1R, KIZ, KLC1, KLF11, KLHDC2, KLHDC8A, KLHL18, KLHL41, KNDC1, KPNA1, KPNA2, KPNA3, KPNA6, KRAS, KRCC1, KRT10, KRT222, KRT5, KTN1, KYAT3, L1CAM, LAMP1, LAMP2, LAMTOR3, LAMTOR4, LAMTOR5, LANCL1, LAPTM4A, LAPTM4B, LARP1, LARP4, LARP7, LEMD3, LEPROT, LETMD1, LGR4, LIMCH1, LIN7B, LIN7C, LINGO2, LIPA, LIPT1, LMBRD1, LMBRD2, LMNA, LMO1, LMO2, LOC728392, LOXL4, LPAR3, LPP, LPXN, LRBA, LRP2BP, LRRC10B, LRRC36, LRRC40, LRRC59, LRRC8B, LRRFIP1, LRRN3, LSM12, LSM14A, LSM2, LSM4, LSM6, LTB, LTN1, LY96, LYN, LYPLA1, LYSET, LZTFL1, MACF1, MAFB, MAGED1, MAGED2, MAGEH1, MAGEL2, MAGI1, MAGI2, MAK16, MAMDC2, MAMLD1, MAN1A1, MAN1A2, MAN2A1, MANF, MAOA, MAP1A, MAP1B, MAP1LC3B, MAP2K1, MAP2K4, MAP3K11, MAP4K3, MAP4K5, MAP6, MAP7, MAP7D2, MAPK1, MAPK10, MAPK1IP1L, MAPK6, MAPK8IP3, MAPK9, MAPKAP1, MAPRE1, MAPRE2, MAPT, MARK1, MAST4, MAT2B, MBD1, MBD4, MBNL2, MBNL3, MBTPS1, MCFD2, MCHR1, MCOLN3, MDFIC, MDH1, MDH2, ME1, ME2, MEAF6, MED13, MED17, MED28, MED8, MEF2A, MEGF9, MEST, METAP1, METAP2, MFAP1, MFAP3, MFF, MFN1, MGAT2, MIA3, MINPP1, MIOS, MIS12, MKKS, MKNK2, MKRN2, MLF2, MLH1, MLLT11, MLX, MLXIPL, MMADHC, MOAP1, MOB1A, MON2, MORF4L1, MORF4L2, MPC1, MPC2, MPHOSPH6, MPP1, MPP2, MPPE1, MRFAP1L1, MRO, MRPL13, MRPL15, MRPL17, MRPL18, MRPL19, MRPL22, MRPL3, MRPL34, MRPL35, MRPL39, MRPL49, MRPL9, MRPS10, MRPS11, MRPS12, MRPS18B, MRPS22, MRPS27, MRPS28, MRPS30, MRPS33, MRPS35, MRS2, MRTFB, MS4A8, MSH6, MSL1, MTCH2, MTDH, MTFR1, MTHFD2, MTMR2, MTMR4, MTMR6, MTO1, MTPAP, MTR, MTREX, MTRR, MTUS1, MTUS2, MTX2, MXRA7, MYCN, MYDGF, MYG1, MYO1B, MYO3A, MYO5C, MYT1, MYT1L, MZT2B, NAA35, NAA50, NAALAD2, NACA, NAE1, NAMPT, NANOS1, NAP1L2, NAP1L3, NAP1L5, NARS1, NARS2, NASP, NAT16, NAXD, NBEA, NBN, NBPF1, NCALD, NCBP2, NCK1, NCKAP1, NCOA1, NCOA2, NCOA4, NDEL1, NDFIP1, NDUFA1, NDUFA10, NDUFA5, NDUFA6, NDUFA8, NDUFAB1, NDUFAF3, NDUFAF4, NDUFB4, NDUFB5, NDUFB6, NDUFB8, NDUFS1, NDUFS3, NDUFV2, NEBL, NECAP1, NECTIN3, NEDD4L, NEFM, NEK1, NEK3, NEK4, NEK7, NELFCD, NET1, NEUROD1, NEXMIF, NFE2L2, NFIL3, NGDN, NHLH2, NHP2, NIF3L1, NIM1K, NIPA2, NKX2-2, NLGN1, NME1, NME7, NMNAT2, NMRK1, NMT1, NOAZFP, NOC3L, NOL11, NOL4, NOL7, NONO, NOP10, NPC1L1, NPEPPS, NPM1, NPR2, NPRL3, NPTN, NR0B1, NR3C1, NRCAM, NRP1, NRXN1, NSA2, NSFL1C, NSG1, NSG2, NSMAF, NTAQ1, NTNG2, NUCB2, NUDT21, NUDT3, NUDT9, NUFIP1, NUP107, NUP153, NUP205, NUP37, NUP42, NUP50, NUP54, NUP85, NUP93, OARD1, OASL, OAT, OAZ1, OBI1, OCRL, ODC1, ODR4, OGDHL, OGT, OLFM1, OPA1, ORC2, ORC3, ORC5, ORMDL2, OSBP, OSBPL8, OSBPL9, OSGEP, OSTM1, OTULINL, OXA1L, OXSM, OXSR1, P4HB, PAAF1, PAFAH1B1, PAICS, PAIP1, PALB2, PAM, PANK3, PANK4, PAPOLA, PAPSS1, PAPSS2, PARK7, PARL, PARP2, PARP4, PARVA, PARVB, PAWR, PAX6, PAXBP1, PAXIP1, PBX1, PCBP1, PCBP2, PCCB, PCDH10, PCF11, PCK1, PCM1, PCMT1, PCNA, PCNP, PCOLCE2, PCP4, PCSK1, PCSK1N, PCSK2, PCSK9, PCTP, PDCD10, PDCD6, PDCD6IP, PDE4DIP, PDE6D, PDE8A, PDE8B, PDGFA, PDGFRL, PDHB, PDHX, PDIA6, PDK4, PDLIM5, PDS5A, PDS5B, PDSS1, PDZD2, PEBP1, PEF1, PEG10, PEG3, PELO, PEMT, PEPD, PER2, PEX11B, PEX2, PEX5, PFKFB2, PFKM, PFN2, PGD, PGF, PGK1, PGM3, PGRMC1, PGRMC2, PHACTR2, PHB1, PHB2, PHF21B, PHF3, PHLPP2, PHTF2, PI4KB, PIAS1, PICALM, PIGA, PIGC, PIGG, PIGH, PIGP, PIGT, PIK3C2A, PIK3R4, PIKFYVE, PIP, PIP4K2A, PIP4K2C, PIP5K1B, PIPOX, PIR, PITPNA, PJA2, PKD2, PKIA, PKIG, PKN2, PLA1A, PLAA, PLAGL1, PLCB1, PLCB4, PLCXD3, PLEKHB2, PLEKHF2, PLP2, PLPBP, PLPP1, PLS1, PMEPA1, PMF1, PMPCA, PNISR, PNMA1, PNMA2, PNMA8A, PNN, PNRC2, PODNL1, POGK, POLE3, POLR1B, POLR1D, POLR2B, POLR2C, POLR2K, POLR3K, PON1, PON2, POP4, POP7, POT1, PPA1, PPCS, PPIA, PPIB, PPID, PPIE, PPIP5K2, PPM1A, PPM1B, PPM1E, PPM1K, PPP1CC, PPP1R12A, PPP1R1A, PPP1R2, PPP1R7, PPP1R8, PPP2CA, PPP2CB, PPP2R1B, PPP2R2C, PPP2R3C, PPP2R5C, PPP3CA, PPP3CB, PPP3CC, PPP4R1, PPP6C, PPT1, PPY, PQBP1, PRC1, PRCP, PRDM2, PRDM4, PRDX2, PRDX3, PRDX4, PREB, PRELID3B, PREPL, PRIM1, PRIMA1, PRKAB1, PRKACB, PRKAG1, PRKAR1A, PRKCH, PRKD3, PRKRA, PRMT1, PRMT5, PRNP, PRP4K, PRPF18, PRPF4, PRPF8, PRPH, PRPS1, PRPSAP1, PRPSAP2, PRR11, PRSS23, PRUNE2, PSAP, PSD3, PSENEN, PSMA1, PSMA2, PSMA3, PSMB1, PSMB3, PSMB4, PSMB5, PSMB7, PSMC2, PSMC3, PSMC6, PSMD1, PSMD10, PSMD11, PSMD12, PSMD14, PSMD4, PSMD5, PSMD6, PSMD7, PSMD8, PSME3, PSME4, PSMF1, PSMG1, PSMG2, PTBP2, PTCD3, PTDSS1, PTEN, PTGES3, PTGR1, PTP4A1, PTP4A3, PTPN11, PTPN12, PTPN3, PTPRN, PTPRN2, PTS, PUM1, PUM2, PURA, PUS7, PWP1, PYROXD1, PYROXD2, QPCT, QRICH1, RAB11A, RAB11FIP2, RAB14, RAB1A, RAB21, RAB22A, RAB26, RAB27A, RAB2A, RAB39B, RAB3A, RAB3B, RAB5A, RAB9B, RABAC1, RABGGTB, RAC1, RAD17, RAD21, RAD23B, RAD51C, RADX, RAF1, RALGAPA1, RALGAPB, RALYL, RAN, RANBP2, RANBP6, RANBP9, RAP1B, RAP1GDS1, RAP2C, RAPGEF2, RARS1, RASD1, RASGRF1, RASGRP1, RB1CC1, RBBP4, RBL2, RBM12, RBM23, RBM25, RBM3, RBM39, RBM7, RBM8A, RBMS1, RBP4, RBX1, RCAN2, RCHY1, RCN2, RCOR1, RDH10, RDH11, RDX, RECQL, REEP5, REG1A, RER1, REV1, REV3L, REXO2, RFC3, RFC5, RFX6, RGS16, RGS4, RGS7, RGS9, RHEB, RHOA, RHOBTB3, RHOT1, RIIAD1, RIMBP2, RIMKLA, RIMS2, RINT1, RIOK2, RIOK3, RIOX2, RIPPLY2, RNF103, RNF11, RNF111, RNF113A, RNF114, RNF115, RNF13, RNF130, RNF138, RNF139, RNF14, RNF34, RNF38, RNF4, RNF6, RNF7, ROBO1, ROBO2, ROCK1, RORB, RPA1, RPA2, RPF1, RPH3A, RPIA, RPL10A, RPL11, RPL12, RPL14, RPL15, RPL22, RPL29, RPL30, RPL35A, RPL36AL, RPL6, RPL7, RPL8, RPLP0, RPN2, RPS12, RPS14, RPS15A, RPS17, RPS18, RPS19BP1, RPS3, RPS4X, RPS6KA3, RPS6KC1, RPS7, RPS9, RRAGA, RRAGD, RRAS2, RRP15, RSBN1, RSL1D1, RSL24D1, RSPH1, RSRC2, RTCA, RTCB, RTF1, RTL5, RTN1, RTN3, RUFY3, RUNDC3A, RUNX1T1, RUNX2, RWDD1, RWDD2A, RXRG, RXYLT1, RYK, S100A14, SACM1L, SAE1, SAMD11, SAMD3, SAMM50, SAP18, SAR1A, SAR1B, SARAF, SC5D, SCAF11, SCAMP1, SCAMP3, SCARB2, SCCPDH, SCD, SCFD1, SCG2, SCG3, SCG5, SCGB2A1, SCGN, SCIN, SCML1, SCN2A, SCN3B, SCP2, SCPEP1, SCTR, SDC2, SDF2L1, SDF4, SDHB, SDHC, SDHD, SEC11A, SEC13, SEC22B, SEC23B, SEC23IP, SEC24A, SEC24B, SEC24D, SEC61A1, SEC62, SEC63, SECTM1, SEH1L, SEL1L, SELENOT, SEMA5A, SENP5, SENP6, SEPHS1, SEPHS2, SERBP1, SERINC1, SERINC3, SERP1, SERPINA3, SERPINA5, SERPINI1, SERTM1, SESN1, SETX, SEZ6L, SF3A2, SF3B1, SFPQ, SGCE, SGPL1, SGSM1, SH2B2, SH3BGRL, SH3GL2, SH3GLB1, SHOC2, SHQ1, SIAH1, SIM1, SIX2, SKIC3, SKIC8, SKP1, SLBP, SLC11A2, SLC16A9, SLC17A6, SLC20A1, SLC22A17, SLC23A2, SLC25A11, SLC25A12, SLC25A17, SLC25A3, SLC25A32, SLC25A36, SLC25A38, SLC25A46, SLC25A5, SLC25A6, SLC26A4, SLC29A4, SLC2A2, SLC30A1, SLC30A5, SLC30A8, SLC30A9, SLC35A1, SLC35B1, SLC35D1, SLC35E1, SLC35E3, SLC35G2, SLC39A14, SLC39A6, SLC39A7, SLC39A8, SLC43A2, SLC4A8, SLC5A1, SLC6A17, SLC6A8, SLC9A6, SLC9A9, SLC9D1, SLIRP, SLPI, SLTM, SMAD2, SMAD9, SMAP1, SMARCA2, SMARCA5, SMARCE1, SMC1A, SMC3, SMC4, SMC6, SMG8, SMIM5, SMIM7, SMNDC1, SMPDL3A, SNAP25, SNAP91, SNF8, SNRK, SNRNP25, SNRNP27, SNRPB, SNRPD1, SNRPD3, SNRPE, SNW1, SNX1, SNX10, SNX17, SNX2, SNX24, SNX3, SNX4, SNX7, SOCS5, SON, SORL1, SOX4, SOX5, SOX9, SPAG11B, SPAG16, SPAG6, SPAG9, SPART, SPATS2L, SPCS1, SPCS2, SPG21, SPOP, SPP1, SPRED2, SPTAN1, SPTLC1, SPTSSA, SQLE, SQOR, SREK1, SRP19, SRP54, SRP72, SRP9, SRPK2, SRPRA, SRPRB, SRRM1, SRRM2, SRSF1, SRSF10, SRSF3, SRSF5, SRSF6, SRSF7, SRSF8, SS18, SS18L1, SSBP1, SSR1, SSR2, SSR3, SSR4, SST, SSTR2, SSX2IP, ST13, ST18, ST8SIA3, STAG1, STAG2, STAM, STARD13, STMN2, STOML2, STRAP, STRN3, STX16, STX1A, STX3, STXBP1, STXBP5L, SUB1, SUCLA2, SUCLG1, SUCLG2, SUCO, SUMO1, SUMO3, SUN1, SUPT16H, SUPT4H1, SUSD4, SUZ12, SV2A, SV2B, SVOP, SWAP70, SYBU, SYN1, SYNCRIP, SYNGR4, SYP, SYPL1, SYT1, SYT11, SYT13, SYT17, SYT4, SYT7, TAF1D, TAF2, TAF7, TAGLN3, TAOK1, TARDBP, TARS1, TASOR, TASOR2, TASP1, TBC1D12, TBC1D9, TBCB, TBCC, TBCE, TBK1, TBL2, TBPL1, TCEA1, TCEAL1, TCEAL2, TCERG1, TCF25, TCIRG1, TCTA, TCTN3, TDG, TDP2, TEFM, TENM4, TENT4A, TERF1, TEX2, TEX261, TFAM, TFB2M, TFDP1, TFPI, TFRC, TGFBR2, TGFBR3, THAP12, THOC5, THUMPD2, TIAL1, TIGAR, TIMM17A, TKT, TLK1, TM2D1, TM9SF2, TM9SF3, TM9SF4, TMBIM6, TMED1, TMED10, TMED2, TMED3, TMED5, TMED6, TMEM106B, TMEM108, TMEM126B, TMEM131, TMEM132B, TMEM132D, TMEM135, TMEM14A, TMEM14B, TMEM150C, TMEM165, TMEM196, TMEM200A, TMEM208, TMEM248, TMEM267, TMEM33, TMEM37, TMEM41B, TMEM47, TMEM50A, TMEM50B, TMEM59, TMEM61, TMEM63C, TMEM70, TMEM87A, TMEM9B, TMOD1, TMPO, TMPRSS2, TMX1, TMX2, TMX4, TNKS, TNPO1, TNR, TNS3, TOB1, TOB2, TOGARAM1, TOM1L1, TOMM20, TOMM70, TOPBP1, TOR1AIP1, TOR1B, TOX3, TOX4, TPD52, TPPP, TPRKB, TRA2B, TRAK1, TRAK2, TRAM1, TRAPPC3, TRIM13, TRIM2, TRIM27, TRIM37, TRIM44, TRIM9, TRIP4, TRMT11, TRMT112, TRMT5, TRMT61B, TRPM3, TRPM6, TSC22D2, TSLIG3A, TSN, TSPAN1, TSPAN3, TSPAN7, TSPYL1, TSPYL4, TSPYL5, TSR1, TTC17, TTC19, TTC27, TTC39C, TTR, TUBB, TUBG1, TULP4, TUNAR, TUSC3, TVP23B, TWF1, TXNDC15, TXNDC9, TXNL1, TXNL4A, U2SURP, UAP1, UBA2, UBA3, UBA5, UBAP2L, UBE2A, UBE2B, UBE2D1, UBE2D2, UBE2D3, UBE2E1, UBE2E3, UBE2G1, UBE2J1, UBE2K, UBE2L3, UBE2M, UBE2N, UBE2Q1, UBE2QL1, UBE3A, UBE3B, UBE3C, UBE4A, UBL3, UBR2, UBR5, UBR7, UBXN4, UCHL1, UCHL5, UFC1, UFD1, UFL1, UFM1, UFSP2, UGP2, UIMC1, UNC119B, UNC13A, UNC13B, UNC50, UNC5D, UNC80, UPF3A, UQCC5, UQCRC2, UQCRFS1, URI1, USH1C, USO1, USP1, USP16, USP25, USP34, USP9X, USPL1, UTP18, VAMP3, VAMP7, VAT1L, VBP1, VDAC1, VDAC2, VDAC3, VEZF1, VIM, VLDLR, VPS13C, VPS26A, VPS26C, VPS4B, VPS54, VWA5B2, WAC, WASF3, WASHC4, WASHC5, WBP11, WDR12, WDR37, WDR44, WFDC2, WIPI1, WNK1, WNT3, WNT4, WNT6, WSB2, WSCD2, WWP1, XBP1, XPNPEP1, XPO1, XPOT, XRCC5, XRCC6, YBX1, YES1, YIF1A, YIPF6, YRDC, YTHDC2, YTHDF3, YWHAH, YWHAQ, YWHAZ, YY1, YY1AP1, ZBED5, ZBTB1, ZBTB7A, ZC3H13, ZC3H15, ZC3H7A, ZC3H7B, ZCCHC10, ZCCHC14, ZCCHC18, ZDHHC4, ZDHHC6, ZFAND1, ZFAND6, ZFC3H1, ZFP36L2, ZFR, ZFYVE19, ZMAT4, ZMYND11, ZNF10, ZNF143, ZNF146, ZNF160, ZNF207, ZNF22, ZNF226, ZNF277, ZNF318, ZNF441, ZNF451, ZNF540, ZNF587B, ZNF697, ZNF706, ZNF721, ZNF880, ZNHIT3, ZNHIT6, ZSCAN18, ZWINT, ZZZ3
Column: 10142_2022_881_MOESM5_ESM.xlsx-Sheet1-DEGS_TISSUES_OF_THE_DIGESTIVE_SYSTEM_n_2284
Caption: Online Resource 4, while DEGs classified by tissue type are presented in Online Resource **5**  Supplementary file5 (XLSX 68 KB)

Genes (437): AASDHPPT, ABCD1, ABCG1, ABI3BP, ABLIM1, ABRA, ACADM, ACOT7, ACSL1, ADAM12, ADNP, AEBP1, AFF1, AGBL5, AGL, AHCYL1, AHNAK2, AIM2, AKAP10, AKR7A3, AMOT, ANGPTL2, ANGPTL5, ANK3, ANKRD22, ANKRD46, ANXA7, AP1S2, AP5Z1, ARAP2, ARID5B, ART3, ASAH1, ATOSB, ATP6V0E1, ATP6V1H, ATRX, AVPI1, BCL6, BCLAF1, BEX2, BFSP2, BGN, BLTP1, C14orf132, CA12, CACNA1E, CACNA1G, CACNB3, CANX, CAP2, CASP7, CAST, CBX1, CBX3, CCDC3, CCDC80, CCDC88B, CCL15, CCN5, CCSER2, CD151, CD3D, CD44, CD46, CD59, CDC42, CDH13, CDKL1, CDKN2B, CDV3, CEP15, CHPF, CHST7, CITED2, CLASP2, CLDN7, CLIC5, CLINT1, CLIP1, CNBP, CNP, COL1A1, COMP, COPS5, CPEB3, CPXM2, CRIM1, CRTAP, CSF1, CSNK2A2, CTHRC1, CTSB, CTSC, CTSK, CXCL14, CYP26A1, DDR2, DDX1, DDX3X, DEK, DHRS7, DICER1, DKK3, DLD, DMD, DNALI1, DNASE2, DOCK10, DPM1, DST, DYRK1A, EDNRA, EIF1AX, EIF2B1, EIF3E, EIF5, ENC1, EPHB6, EPS15, ETV2, EVX1, EXOC6B, F2RL1, FAM177A1, FBLN1, FCER2, FEZ2, FGFR2, FILIP1L, FMOD, FOLR3, FOXE1, FOXJ3, FRMD6, FRMPD1, FRZB, FXR1, G3BP1, G3BP2, GAK, GALNT1, GALNT16, GAS1, GBE1, GDAP2, GDF10, GDPD5, GLO1, GOLGA4, GOLM1, GPNMB, GRSF1, GSS, H2AZ2, H4C13, HADHB, HBEGF, HIPK1, HLA-DRB1, HLA-DRB5, HMGN3, HNF4A, HNRNPA1, HNRNPA2B1, HNRNPH3, HNRNPK, HSP90AA1, HSPA9, HTATSF1, HTRA1, IARS2, IFNAR2, IL16, IL17RB, IL6ST, INPP5J, IPO7, IRAK1, IRX4, IRX5, ISLR2, ITGAM, ITGB1, ITGB2, ITGB5, ITPK1, IZUMO4, JAK1, JAM3, KCNH1, KCNN2, KCNQ2, KIAA0232, KIR2DL4, KLF9, KLHL35, KRT14, KRT83, KRTAP1-1, KTN1, LAMB1, LAMP2, LEPR, LHX2, LILRA2, LPAR1, LPIN1, LSM14A, LTBP3, LTN1, LUC7L3, LYZL6, MAF, MAN1A1, MAOA, MAP1B, MAP2, MAPK6, MATN4, MBNL1, MCOLN2, ME1, MEF2A, MEF2C, METTL21A, MGP, MICU2, MISP, MITF, MKNK2, MOBP, MORC3, MOSMO, MSRA, MSTN, MTDH, MUC2, MXI1, MXRA7, MYH10, MYOD1, NAALAD2, NBL1, NBN, NCKAP1, NCOA4, NDNF, NDUFA5, NEK7, NIPSNAP2, NNT, NOS2, NOS3, NPM1, NR1D2, NR2F2, NR4A3, NRIP1, NRL, NT5C2, NUCLEOLIN, NUMBL, OLFML2B, OPTN, ORAI3, OSBPL5, OSTN, OTUD1, OTUD4, PABPC1, PAFAH1B1, PAK2, PALLD, PAM, PAMR1, PCMT1, PCYOX1, PDE5A, PDLIM5, PELI2, PFKFB3, PHKB, PICALM, PIEZO2, PIK3CD, PKIA, PKP1, PKP4, PLCB3, PLEKHB1, PLEKHM3, PNISR, PORCN, PPM1B, PPP1R2, PPP1R3A, PPP2R3A, PPP2R5C, PRDX3, PRKAR1A, PSMA3, PSMA4, PSMD12, PTGES, PTMS, PTP4A2, PTPN11, RAB1A, RAD21, RADX, RALBP1, RAP1B, RAP2A, RAPGEF2, RBL2, RDX, RECK, RERG, RFC3, RFX1, RFX2, RHOBTB1, RHOBTB2, RHOQ, RHPN1, RMND5A, RNASE3, RNASEL, RNF6, ROR2, RPL22, RRP12, RTN4, S100A13, S100A4, S100A6, S1PR3, SAC3D1, SAG, SAMD4A, SARAF, SCAMP5, SCARA3, SCP2, SDC2, SEC23A, SEC24B, SELENOP, SEMA3C, SERBP1, SERINC1, SERPINA5, SESN3, SFRP2, SH3GLB1, SHROOM1, SIGLEC7, SKIC3, SLC22A17, SLC22A6, SLC25A25, SLC7A1, SLC9A3, SMARCA2, SNAPC2, SORBS3, SOS2, SOX1, SPHK2, SRR, SRSF11, ST13, STARD5, STK39, STRN3, STX2, SUCLA2, SUMO1, SUN2, SVIL, SYNM, SYPL1, TAB2, TAP2, TAS2R10, TGFA, TGM1, THBS1, THBS2, TIMP2, TMED10, TMED5, TMEM119, TMEM123, TMEM263, TMEM47, TNC, TNMD, TNNT2, TOMM20, TOMM70, TOR1AIP1, TPR, TRIM23, TRIP4, TRO, TSPAN8, TUSC1, TUSC3, UBA2, UBE4A, UBXN4, UCP3, UFL1, UGP2, UPF3A, USP33, USP7, VAMP8, VBP1, VPS26A, WDR47, WSB1, WWP1, YME1L1, ZBTB18, ZBTB20, ZDHHC1, ZFPM1, ZHX2, ZKSCAN1, ZMYND11, ZNF117, ZNF146, ZNF460, ZNF503
Column: 10142_2022_881_MOESM5_ESM.xlsx-Sheet1-DEGS_SKELETAL_MUSCLE_n_461
Caption: Online Resource 4, while DEGs classified by tissue type are presented in Online Resource **5**  Supplementary file5 (XLSX 68 KB)

Genes (90): ACHE, ALDOB, API5, APOL4, ARG1, ARG2, ASCL2, BCL3, C14orf132, C19orf33, CALR, CCDC183, CD226, CEBPB, CNTFR, CNTNAP2, COG2, COG3, CRTAC1, CTAG1A, CTSC, CYP3A4, DHRS2, DPEP1, DYRK2, DYRK3, EGR2, ENPP2, ENTPD3, ERAP2, ESPNL, FBLN5, HADH, HLA-DRB4, HLA-DRB5, HSPA4L, IAPP, IFNA7, ISLR, KIFBP, LARP4, MARK1, MCL1, MCOLN3, MGRN1, MMAB, MMP9, MTRR, NAALAD2, NECTIN2, NHERF2, NMNAT2, NPTX2, NPTXR, PAAF1, PCOLCE2, PDIA3, PHACTR3, PHLDA1, PI3, POMZP3, POPDC3, PPM1K, PPP1R15A, PPP1R1A, PRIMA1, PRRT2, RASL11B, RNF19B, RPL14, SCN1B, SCN2B, SLC2A2, SNAP25, SOD3, STMN2, TAOK1, TAP1, TAP2, TAPBP, TMEM37, TNFAIP6, U2AF2, UGT2B7, VNN2, XYLT1, ZBTB16, ZMIZ1, ZNF423, ZNF75D
Column: 10142_2022_881_MOESM9_ESM.xlsx-Sheet1-name; 10142_2022_881_MOESM9_ESM.xlsx-Sheet1-shared_name
Caption: Online Resource 8. The PPI network visualized on STRING version 11.0 (Szklarczyk et al. 201**9**)  Supplementary file9 (XLSX 44 KB)

Genes (44): ALDOB, APOL4, BCL3, C19orf33, CCDC183, CNTFR, CNTNAP2, CRTAC1, DYRK3, EGR2, ELFN1, ERAP2, ESPNL, HLA-DRB4, HLA-DRB5, IFNA7, ISLR, MGRN1, MMP9, NECTIN2, NHERF2, NPTX2, OR8B12, PCOLCE2, PHACTR3, PHLDA1, PI3, POFUT4, POMZP3, POPDC3, PRIMA1, RASL11B, RNF19B, SCN1B, SOD3, TAP2, TAPBP, TNFAIP6, U2AF2, UGT2B7, VNN2, XYLT1, ZNF423, ZNF75D
Column: 10142_2022_881_MOESM7_ESM.xlsx-Sheet1-HIGHLY_PERTURBED_GENES_IDENTIFIED_BY_RANDOM_EFFECTS_MODEL_META-ANALYSIS_n_49
Caption: shown in Table 2, the three meta-analytic algorithms REM, VC, and CA identified 49, 2**7**  Supplementary file7 (XLSX 19 KB)

Genes (26): API5, ARG2, C14orf132, COG2, CTSC, DHRS2, DYRK2, ENPP2, ENTPD3, HADH, KIFBP, LARP4, MARK1, MCL1, MCOLN3, MTRR, NAALAD2, NMNAT2, PAAF1, PPM1K, PPP1R1A, RPL14, SLC2A2, SNAP25, STMN2, TMEM37
Column: 10142_2022_881_MOESM7_ESM.xlsx-Sheet2-HIGHLY_PERTURBED_GENES_IDENTIFIED_BY_VOTE-COUNTING_APPROACH_META-ANALYSIS_n_27
Caption: shown in Table 2, the three meta-analytic algorithms REM, VC, and CA identified 49, 2**7**  Supplementary file7 (XLSX 19 KB)

Genes (8): ARG2, ASCL2, EGR2, ERAP2, IAPP, PCOLCE2, SLC2A2, ZBTB16
Column: 10142_2022_881_MOESM7_ESM.xlsx-Sheet3-Unnamed_1
Caption: shown in Table 2, the three meta-analytic algorithms REM, VC, and CA identified 49, 2**7**  Supplementary file7 (XLSX 19 KB)

Paper: PMC9255467 (part 2 of 4)
